Source: Rummagene, which extracts columns of genes from supplementary tables. Genes are given as human symbols even where the study used another organism, and not in the table's order.

Genes (16): ACHE AQP1 ART4 BCAM BSG CD55 CD59 CR1 ERMAP ICAM4 KEL SEMA7A SLC14A1 SLC4A1 XG XK
Column: v1.xml-TABLE_1-Unnamed_1

Genes (7): ABCC1 AQP3 CD151 RHAG SGCG SLC29A1 SLC44A2
Column: v1.xml-TABLE_2-Symbol

Paper: PMC9102641
